Paper: PMC4098916
Gene lists read by software from the paper's tables and supplementary files (Rummagene). Names were converted to human gene symbols, whatever the organism studied; row order is not kept.

Column: pone.0100442.pdf-3-Unnamed_0
Genes (33): ABL1, AKT1, ALK, APC, ATM, BRAF, CDH1, CDKN2A, CSF1R, CTNNB1, EGFR, ERBB2, ERBB4, FBXW7, FGFR1, FGFR2, FGFR3, FLT3, GNAS, HNF1A, HRAS, IDH1, JAK3, KDR, KIT, KRAS, MET, MLH1, MPL, NOTCH1, NPM1, NRAS, PDGFRA
